Paper: PMC8398171
Gene lists read by software from the paper's tables and supplementary files (Rummagene). Names were converted to human gene symbols, whatever the organism studied; row order is not kept.

Column: pharmaceutics-13-01142.nxml--SNEDDS
Caption: nanoemulsions maintained optical clarity and did not show any phase separation, cloudiness, or precipitation (**Table 4**)  Robustness to dilution of the drug-loaded SNEDDS10F1F2F3F4F5F6F7F8
Genes (6): F8, F2, F7, F5, ATP5PF, F3
